Gene lists read by software from the paper's tables and supplementary files (Rummagene). Names were converted to human gene symbols, whatever the organism studied; row order is not kept.

Genes (17): ADORA2A, APEX1, BDNF, CREB1, CSF1, FEV, HTT, IFNG, IL1B, MKNK1, PTGER4, QKI, SOX2, SREBF1, STAT1, TNF, TSC2
Column: Table4.XLSX-Upstream_analysis_Basal__KO-Unnamed_0
Caption: Click here for additional data file

Paper: PMC9017388
